Source: Rummagene, which extracts columns of genes from supplementary tables. Genes are given as human symbols even where the study used another organism, and not in the table's order.

Genes (10): LPIN1 PCSK9 PLIN1 DHCR24 SREBF1 MCAT HMGCR FDPS ACACA PCYT2
Column: jcm-10-04095.nxml--Gene
Caption: enriched for genes that are transcriptionally regulated by SREBF1 (FDR = 1.76 × 10−5) (**Table 4**)  TRRUST Transcription Factors Regulating Lipid Biosynthesis and Metabolism GenesLIPID BIOSYNTHESISSREBF2LIPID METABOLISMSREBF1NFYCRELANFKB1SP1

Genes (5): SREBF1 NFKB1 NFYC RELA SP1
Column: jcm-10-04095.nxml--Key_TF

Paper: PMC8467356
